Paper: PMC6726437 (part 2 of 2)
Source: Rummagene, which extracts columns of genes from supplementary tables. Genes are given as human symbols even where the study used another organism, and not in the table's order.

Column: NIHMS1526529-supplement-Supplementary_Table_5.xlsx-Cluster_CE0-gene
Caption: cluster-based differential expression analysis, comparing the two patient populations; the results of this analysis (**Supplementary Table 5**)
Genes (1807): AASDHPPT, AATF, ABCA1, ABCC3, ABCC4, ABCC6, ABCF2, ABCF3, ABI1, ABI2, ABLIM1, ACAA1, ACAD10, ACADSB, ACAT1, ACBD3, ACBD5, ACIN1, ACMSD, ACOX2, ACSL4, ACSM2A, ACSM2B, ACSS2, ACTB, ACTG1, ACTN4, ACTR2, ACTR3, ACVR2A, ACY3, ADAR, ADD1, ADH5, ADI1, ADIPOR1, ADIRF, ADM2, AFF4, AFP, AGAP3, AGFG1, AGL, AGTRAP, AGXT, AHCTF1, AIF1L, AKAP13, AKAP9, AKT1S1, ALAS1, ALB, ALDH16A1, ALDH3A2, ALDH4A1, ALDOB, ALG12, ALG3, ALKAL2, ALPK2, AMFR, AMN, AMZ2, ANAPC15, ANAPC16, ANK2, ANK3, ANKH, ANKIB1, ANKRD12, ANKRD28, ANKRD37, ANKS4B, ANP32B, ANP32E, ANPEP, ANXA11, ANXA4, ANXA7, AOPEP, AOX1, AP1B1, AP2S1, AP3B1, APOH, APOL6, APP, APPL1, APRT, AQP7, ARAP2, ARFGEF1, ARG2, ARGLU1, ARHGDIA, ARHGDIB, ARHGEF10L, ARHGEF3, ARHGEF40, ARHGEF9, ARID2, ARIH2, ARL1, ARL2BP, ARL4D, ARL6IP1, ARL6IP5, ARL8A, ARMCX3, ARPC1B, ARRDC3, ARSB, ARV1, ASAP2, ASB1, ASB8, ASH1L, ASPH, ASPSCR1, ASRGL1, ASXL1, ASXL2, ATF1, ATF3, ATF4, ATF7IP, ATG101, ATG2A, ATL2, ATL3, ATM, ATP1B3, ATP2B1, ATP5MK, ATP6V0B, ATR, ATRX, ATXN1L, ATXN2, AUP1, AUTS2, B2M, B3GALNT1, B4GALT1, BACE1, BACH1, BAG3, BAG4, BAIAP2, BAX, BAZ1B, BAZ2B, BBLN, BBS12, BBX, BCL3, BCL7C, BCL9, BCLAF1, BCORL1, BCR, BDH1, BEX3, BFAR, BHMT2, BICC1, BICD2, BIN1, BLMH, BLOC1S2, BLOC1S3, BLTP1, BMP2, BMP2K, BMPR2, BNIP3, BOD1, BOD1L1, BOLA1, BPGM, BPHL, BPNT1, BPTF, BRD10, BSG, BTF3L4, BTG1, BTG2, BTN3A2, BUD31, C11orf58, C14orf119, C19orf53, C1orf115, C1orf21, C1orf56, C22orf39, C2orf15, C2orf68, C5orf24, C6orf47, C6orf89, C7orf25, C9orf78, CA2, CACNA2D1, CACYBP, CALD1, CALM2, CALML3, CALU, CAPG, CAPZB, CARD10, CARHSP1, CARM1, CASK, CASP3, CBL, CBR1, CC2D2A, CCDC117, CCDC28A, CCDC50, CCDC6, CCDC80, CCDC93, CCL4, CCL5, CCNB1IP1, CCNG1, CCT4, CCT6A, CD151, CD163, CD2BP2, CD46, CD47, CD52, CD53, CD63, CD74, CD9, CDC27, CDC42SE2, CDH6, CDIPT, CDK12, CDK18, CDK2AP2, CDK5RAP3, CDKN1A, CDKN1B, CDKN2C, CEBPB, CEBPD, CEBPG, CELF2, CEP170B, CEP350, CERS2, CES2, CFAP68, CFAP97, CFDP1, CFL1, CFL2, CGNL1, CHD2, CHD4, CHMP2A, CHMP5, CHORDC1, CHPT1, CHRAC1, CHRNB1, CHTOP, CIAO1, CIBAR1, CILK1, CINP, CISH, CITED2, CLASP2, CLIC1, CLIC4, CLIP1, CLMN, CLNS1A, CLPTM1L, CLRN3, CLSTN3, CLTRN, CLU, CMTR2, CNOT1, CNOT2, CNOT4, CNP, CNPY2, CNTN3, COA1, COA4, COA8, COG2, COG8, COL14A1, COL18A1, COL1A2, COL27A1, COL3A1, COL4A2, COL5A2, COL6A1, COL6A3, COMMD7, COPB1, COPS5, COPS9, COQ10B, COQ9, COX17, CPEB4, CPM, CPN2, CPNE3, CPNE8, CPSF2, CPT1A, CRADD, CREB5, CREBBP, CRIPT, CRLS1, CRY2, CRYAB, CSPP1, CSRP1, CSTB, CSTPP1, CTCF, CTH, CTNND1, CTPS1, CTSA, CTSB, CTSC, CTSS, CTSV, CTTN, CUTC, CWC27, CX3CR1, CXCL12, CXCL16, CXXC1, CXXC4, CXXC5, CYB561, CYB5A, CYCS, CYLD, CYP17A1, CYP24A1, CYP27A1, CYP27B1, CYP3A5, CYP4A11, CYP4A22, CYP4F3, CYP4V2, CYP8B1, CYREN, CYTH2, DAB2, DARS1, DAZAP1, DBI, DBNDD1, DBNL, DCAF15, DCAF7, DCN, DCTD, DCTPP1, DCXR, DDI2, DDX17, DDX39A, DEAF1, DEF8, DENR, DEPDC7, DERL2, DESI1, DEXI, DGKD, DHRS11, DHRS12, DHRS3, DHRS4L2, DHRS7, DHX30, DHX35, DHX36, DHX40, DICER1, DIDO1, DIXDC1, DKC1, DLEC1, DNAAF9, DNAJB1, DNAJB12, DNAJB9, DNAJC21, DNAL1, DNAL4, DNALI1, DNM1L, DNMT3L, DPP4, DPYSL2, DRC4, DSG2, DSP, DST, DTX4, DUSP1, DUSP28, DUSP3, DUSP6, DYNC1H1, DYNC1LI2, DYNC2I1, DYNLL1, DYNLT3, DYRK1B, DZIP3, EBF1, EBP, ECH1, ECHS1, ECI2, ECM2, EDN1, EEF1A1, EEF1AKMT3, EFCAB14, EFEMP1, EFHD1, EFHD2, EFNA1, EGLN1, EGR1, EHHADH, EID1, EIF1, EIF1AD, EIF1AX, EIF1B, EIF2A, EIF2AK1, EIF2AK2, EIF2AK4, EIF2S3, EIF3A, EIF3F, EIF3I, EIF3K, EIF3M, EIF4A2, EIF4B, EIF4G1, EIF4G3, EIF5B, EIF6, EIPR1, ELL2, ELOA, ELOF1, EMP3, EMX2, ENOPH1, ENPEP, ENPP2, EPB41L4A, EPB41L5, EPCAM, EPDR1, EPM2AIP1, EPRS1, EPS8, EPS8L2, EPSTI1, ERBIN, ERGIC1, ERGIC2, ERP29, ERRFI1, ESF1, ESRRA, ESRRG, ESYT2, ETFA, ETFDH, ETNK2, ETS1, ETS2, EVI2B, EXOC5, EXOSC3, F13A1, FADD, FAH, FAHD1, FAM111A, FAM13A, FAM13B, FAM162A, FAM20B, FAM20C, FAM219B, FAM76A, FANCC, FASLG, FASTKD5, FAT1, FBL, FBXL15, FBXO25, FBXO31, FBXW11, FBXW5, FCER1G, FCGR3A, FCGRT, FDPS, FGB, FGD4, FGD5, FGFR4, FGL2, FHIT, FIGN, FIP1L1, FKBP2, FKBP3, FKBP5, FLNB, FLOT1, FLRT3, FMO2, FMO4, FMO5, FMR1, FN1, FNBP1L, FNTB, FOLR1, FOS, FOSB, FOSL2, FOXC1, FOXK2, FOXO3, FOXP1, FREM2, FTCD, FTH1, FTL, FUNDC1, FUS, FYB1, FYTTD1, G0S2, G3BP2, G6PC1, GABARAPL1, GADD45A, GADD45B, GAK, GALE, GALK1, GALNT11, GAPDH, GAPVD1, GAREM1, GATM, GBP3, GC, GCC2, GCDH, GDA, GDPD3, GFM1, GGACT, GGCT, GGCX, GHR, GID8, GIGYF2, GIMAP7, GIPC1, GIPC2, GK, GLG1, GLIS3, GLRX, GLRX3, GLYAT, GLYATL1, GMDS, GNAS, GNE, GNG12, GNG5, GNL1, GNL2, GNL3, GNLY, GNPTAB, GNPTG, GOLGA2, GOLGA4, GOLGA7, GOLGA8B, GOLGB1, GORASP2, GOT2, GPATCH8, GPC3, GPD1, GPD1L, GPER1, GPHRA, GPNMB, GPT2, GRAMD1C, GRHPR, GRN, GSE1, GSK3A, GSS, GSTA1, GSTA2, GSTT1, GTF2B, GTF2E2, GTF2F1, GTF2H5, GZMA, H2AC6, H2AZ1, H2AZ2, H2BC12, HACD3, HACL1, HACL2, HADHA, HAGH, HAPSTR1, HAVCR2, HBP1, HCFC1, HCFC1R1, HCLS1, HDAC6, HDAC7, HEBP2, HECTD4, HGS, HIBADH, HIF1A, HIGD1A, HINT3, HIPK1, HKDC1, HLA-A, HLA-B, HLA-C, HLA-DMA, HLA-DQB1, HLA-DRA, HLA-DRB1, HLA-E, HLA-F, HLTF, HMGB2, HMGN3, HMOX1, HNF1B, HNF4A, HNRNPAB, HNRNPD, HNRNPL, HNRNPM, HNRNPU, HNRNPUL2, HOMER1, HOMER3, HOMEZ, HOXA10, HOXA3, HOXB2, HOXB7, HOXC6, HOXC8, HPCAL1, HPD, HPN, HSBP1, HSD17B12, HSDL2, HSP90AB1, HSPA1A, HSPA1B, HSPA8, HSPE1, HTATIP2, HTATSF1, HTRA2, HYAL1, HYAL2, HYCC2, HYOU1, IARS1, ICE1, ID2, IDH2, IDNK, IER2, IFI16, IFI27, IFI30, IFI35, IFI44, IFI44L, IFI6, IFIT1, IFIT3, IFITM2, IFITM3, IFNAR1, IFNGR2, IFT20, IGFBP7, IK, IKZF1, IL17RB, IL2RG, IL32, IL6R, IL6ST, ILF2, IMMT, INAFM1, ING3, INIP, INSR, INTS13, IP6K3, IQGAP1, IQGAP2, IQSEC3, IRAK1, IRF2BP2, IRS1, ISCU, ISG15, IST1, ITGAL, ITGB2, ITGB8, ITM2C, ITPRID2, IYD, JADE1, JAGN1, JCHAIN, JMJD1C, JMY, JUNB, KANSL1L, KANSL3, KCNAB2, KCNE3, KCNK5, KDELR1, KDF1, KDM4A, KDM5C, KHDRBS3, KHSRP, KIAA0232, KIAA0319L, KIAA1217, KIAA1958, KIF12, KIF13A, KIF20B, KIF21A, KIF3A, KIF5B, KIFBP, KL, KLF10, KLF13, KLF15, KLF2, KLF6, KLF7, KLF9, KLHDC3, KLHDC4, KLHDC7A, KLHL24, KLHL26, KMT2C, KRR1, KXD1, L2HGDH, LAMC1, LAMP2, LAMTOR2, LAMTOR3, LARP4, LARP4B, LARP7, LBH, LCMT1, LCOR, LCP1, LCP2, LDHC, LDHD, LEPROT, LGALS1, LGALS9, LGMN, LHFPL6, LHX1, LIN52, LINS1, LIPA, LLGL2, LMNA, LMO2, LMO4, LPGAT1, LPIN1, LRIF1, LRP10, LRP2, LRPPRC, LRRC19, LRRC23, LRRFIP1, LSM14A, LSM2, LTAP1, LTB, LTBR, LUC7L3, LY6E, LYPLA2, LYRM2, LYSET, LYST, LZTFL1, MACF1, MACO1, MACROD1, MAFF, MAFG, MAGEF1, MAN1A1, MAN1A2, MAN1C1, MANF, MAP2K4, MAP2K7, MAP7D3, MAP9, MAPDA, MAPK1, MAPK10, MAPK3, MAPK9, MAPKAPK3, MAPRE1, MARK2, MAST3, MAT2B, MATCAP2, MAU2, MBD4, MBNL1, MBNL2, MBOAT2, MCL1, MCMBP, MED13L, MED14, MED19, MED29, MED8, MEF2A, MEGF9, METTL14, MFAP3, MFHAS1, MGAT1, MGMT, MGST2, MIDN, MIEN1, MISP, MKKS, MKNK2, MLEC, MLF2, MLH1, MLLT6, MME, MORC4, MPC1, MPHOSPH8, MPLKIP, MPND, MPRIP, MPV17L, MRPL12, MRPL27, MRPL33, MRPL36, MRPL40, MRPL42, MRPS15, MRPS2, MRPS21, MRPS23, MRPS35, MRPS6, MSN, MSRB1, MT-ATP6, MT-ATP8, MT-CO1, MT-CO2, MT-CO3, MT-CYB, MT-ND1, MT-ND2, MT-ND4, MT-ND4L, MT-ND5, MT1E, MT1G, MT1H, MTA2, MTCH2, MTF1, MTF2, MTHFD1, MTHFS, MTIF2, MTIF3, MTMR10, MTPN, MTSS1, MTUS1, MX1, MYCBP2, MYH14, MYH9, MYL12B, MYL5, MYL6B, MYO10, MYO19, MYO1C, MYO6, MYO9A, MYOM3, MYSM1, NAA10, NAA35, NAA50, NADSYN1, NAE1, NAPSA, NCKAP1L, NCOA5, NCOA7, NCOR2, NDFIP2, NDRG1, NDRG2, NDUFA12, NDUFA6, NDUFAF1, NDUFAF2, NDUFAF6, NDUFAF8, NDUFB6, NDUFS3, NDUFS8, NEDD9, NET1, NFAT5, NFATC2IP, NFIA, NFIB, NFIL3, NFIX, NFKB1, NFKBIA, NFKBIB, NGDN, NHERF4, NIFK, NINL, NIPSNAP1, NKAIN4, NKG7, NKIRAS2, NKTR, NNT, NOL4L, NOP10, NOP58, NOP9, NOSTRIN, NPLOC4, NPRL3, NQO2, NR1D2, NR2F1, NR2F6, NR4A1, NRF1, NRP1, NSD3, NSDHL, NSRP1, NT5DC1, NTAN1, NUB1, NUCB1, NUCLEOLIN, NUDT12, NUDT16, NUDT2, NUDT22, NUDT8, NUFIP2, NUPR1, NXF1, OAS1, OCEL1, OCIAD1, ODC1, OFD1, OGA, OGDH, OPA3, ORAI3, OS9, OSTC, OXSR1, P2RY10, P4HB, PA2G4, PAAF1, PABIR1, PACC1, PACS1, PACSIN2, PAH, PAIP2, PAK2, PALLD, PALM3, PANK1, PARG, PARK7, PARM1, PARP14, PARP9, PARVB, PBLD, PC, PCBP2, PCCB, PCF11, PCGF1, PCK1, PCLO, PCMTD2, PDCD2, PDCD4, PDE7A, PDGFRA, PDIA3, PDIA4, PDIA6, PDK2, PDK3, PDK4, PDP1, PDSS2, PDXK, PDZD8, PDZK1, PDZK1IP1, PEA15, PECR, PER1, PES1, PET117, PEX1, PEX19, PEX2, PFDN5, PFDN6, PFKL, PFN1, PFN2, PGAP6, PGK1, PGM1, PGPEP1, PGRMC2, PHC2, PHF11, PHF3, PHYH, PIAS4, PIGR, PIH1D1, PIK3R1, PIN4, PIP4K2A, PITRM1, PKM, PLA2G12A, PLAAT4, PLCH2, PLCXD3, PLEC, PLEKHA3, PLEKHA5, PLEKHB2, PLEKHM2, PLIN2, PLIN3, PLS3, PLSCR1, PLSCR4, PLTP, PLXNB1, PLXNB2, PML, PMM1, PMPCA, PNKD, PNPLA8, PNRC1, POLI, POLR1F, POLR2C, POLR3E, POLR3H, POM121, POM121C, POP4, POR, POU3F3, PPDPF, PPFIBP1, PPHLN1, PPIH, PPM1A, PPM1G, PPM1H, PPP1R12A, PPP1R15B, PPP1R16A, PPP1R16B, PPP1R18, PPP1R21, PPP1R37, PPP1R8, PPP2CB, PPP2R1A, PPP2R3A, PPP3CC, PPP6C, PPT1, PPTC7, PQBP1, PRCP, PRG4, PRKAA2, PRKAG2, PRKAR2A, PRKD3, PRMT2, PRMT5, PROC, PRODH2, PRPF6, PRR13, PRR15L, PRRC2C, PRSS3, PRUNE2, PSMB2, PSMB8, PSMD1, PSMD14, PSMD4, PSMD9, PSME2, PSMF1, PTER, PTGR1, PTGR3, PTH1R, PTH2R, PTMA, PTP4A1, PTP4A2, PTPN11, PTPN14, PTPRC, PTPRCAP, PTPRD, PUS3, PXMP2, PYM1, PYURF, QTMAN, R3HCC1, R3HDM2, RAB10, RAB11A, RAB11B, RAB11FIP3, RAB12, RAB20, RAB21, RAB3IP, RAB5B, RAB7A, RAB8A, RAC2, RAD21, RALA, RALGAPB, RAP1B, RAPGEF3, RASD1, RASSF4, RASSF5, RASSF8, RBBP4, RBL2, RBM10, RBM23, RBM25, RBM27, RBM47, RBM5, RBPMS, RBPMS2, RBSN, RCL1, RCSD1, RDH14, REC8, REEP1, REEP5, REPS1, RER1, RERE, REST, RETREG1, REXO2, RFC4, RFK, RGS1, RGS3, RHBDD2, RHOB, RHOC, RIF1, RIGI, RILPL2, RIPK4, RIT1, RMND5A, RNF11, RNF126, RNF13, RNF138, RNF185, RNF186, RNF187, RNF208, RNF213, RNF44, ROCK1, ROMO1, RPA2, RPAIN, RPF1, RPL13, RPL15, RPL18, RPL22, RPL26L1, RPL28, RPL3, RPL6, RPL7A, RPRD2, RPS14, RPS15, RPS15A, RPS18, RPS20, RPS25, RPS29, RPSA, RRAS, RSF1, RTF1, RTL8C, RTN3, RTRAF, RUVBL2, RWDD1, S100A1, S100A10, S100A11, S100A13, S100A16, S100A6, SACK1H, SALL1, SAMD9L, SAMHD1, SAP18, SAR1A, SATB1, SBDS, SCAF1, SCAF8, SCAMP1, SCAMP5, SCD, SCFD1, SCFD2, SCRN1, SCYL3, SDCCAG8, SDE2, SDHAF3, SDHC, SEC11A, SEC11C, SEC14L1, SEC23A, SEC23B, SEC31A, SEC61G, SELENBP1, SELENOP, SEMA4B, SEMA4D, SENP1, SERINC2, SERINC3, SERP1, SERPINA1, SERPINA6, SESTD1, SETBP1, SETX, SFRP1, SFT2D2, SFXN1, SFXN2, SFXN4, SGK1, SGPP1, SH3BGRL3, SH3BP5, SH3KBP1, SHFL, SHISA5, SHTN1, SIK1, SIK2, SIK3, SIPA1L1, SKIC2, SLBP, SLC13A1, SLC13A2, SLC16A12, SLC1A5, SLC22A11, SLC22A2, SLC22A5, SLC22A6, SLC22A7, SLC22A8, SLC25A1, SLC25A11, SLC25A25, SLC25A33, SLC25A36, SLC25A42, SLC27A2, SLC2A4RG, SLC2A9, SLC30A7, SLC33A2, SLC34A3, SLC35A4, SLC35B3, SLC35D2, SLC35F5, SLC35F6, SLC38A10, SLC38A2, SLC38A6, SLC39A14, SLC3A1, SLC40A1, SLC44A1, SLC47A2, SLC4A4, SLC5A1, SLC5A10, SLC5A8, SLC66A2, SLC71A1, SLC7A13, SLC7A8, SLFN5, SLK, SLTM, SMAD9, SMAP1, SMARCA2, SMARCC1, SMC2, SMC3, SMC4, SMCO4, SMG6, SMIM11, SMIM14, SMIM24, SMYD3, SND1, SNRK, SNRPC, SNRPD2, SNU13, SNX17, SNX2, SNX3, SNX6, SOBP, SOCS2, SOCS3, SOCS5, SOCS6, SOD1, SOD2, SON, SORL1, SOWAHC, SOX4, SOX6, SOX9, SP100, SP110, SPARC, SPATA20, SPATS2L, SPG11, SPINT1, SPINT2, SPP1, SPRYD7, SPTAN1, SREK1, SREK1IP1, SRGN, SRP9, SRPRA, SRRM1, SRRM2, SRSF5, SSBP3, SSR1, SSR4, ST14, ST6GALNAC2, STAG1, STARD4, STAT1, STIP1, STK35, STK4, STON2, STOX2, STRAP, STT3B, STX18, STXBP3, SUCNR1, SUFU, SUPT20H, SUPT6H, SUSD6, SVBP, SVIL, SYAP1, SYNE1, SYNE2, TACC1, TAF10, TAF1C, TAF1D, TAF8, TAOK1, TATDN1, TAX1BP3, TBC1D17, TBC1D5, TBCA, TBCC, TBK1, TBX2, TCEAL8, TCTA, TEF, TELO2, TENT5C, TERF2, TES, TEX2, TEX30, TFAM, TFCP2L1, TFDP1, TFEC, TFPI, TFPT, THBS1, THNSL2, THRAP3, THSD7A, TIMM10, TIMM13, TIMM17B, TIMM8B, TIMP1, TIMP3, TINAG, TIPARP, TK2, TKT, TLK1, TLN1, TLN2, TM7SF2, TM9SF3, TM9SF4, TMBIM1, TMEM106C, TMEM126A, TMEM129, TMEM131, TMEM143, TMEM176A, TMEM184A, TMEM208, TMEM230, TMEM258, TMEM47, TMEM63A, TMEM80, TMOD3, TMSB10, TMSB4X, TMT1A, TMX4, TNFAIP2, TNFRSF10D, TNFRSF14, TNFRSF19, TNFRSF1A, TNFRSF21, TNFSF10, TNIK, TNIP1, TNPO2, TNRC6A, TNRC6C, TNS3, TOB1, TOB2, TOM1L1, TOMM22, TOP1, TOP2B, TOR1AIP1, TP53BP2, TP53INP2, TPD52L1, TPI1, TPM1, TPRG1L, TPT1, TRA2B, TRAP1, TRAPPC13, TRAPPC9, TRIB1, TRIM13, TRIM22, TRIM26, TRIM27, TRIM44, TRIM47, TRIM6, TRIM66, TRIP11, TRIQK, TRMT9B, TRPC4AP, TRPM7, TRPS1, TSC2, TSC22D2, TSC22D3, TSG101, TSKU, TSNAX, TSPAN3, TSPAN33, TSPAN9, TSPYL1, TSPYL2, TTC3, TTC9C, TTF1, TTI1, TUBA1A, TUFM, TUG1, TXLNG, TXNDC12, TXNDC17, TXNIP, TXNL4A, TXNRD1, TYMS, UBB, UBE2D2, UBE2F, UBE2H, UBE2K, UBE2L6, UBE2V2, UBE4B, UBL5, UBR2, UBR4, UGDH, UGT2A2, UGT2B7, UGT3A1, UHMK1, UMOD, UPF1, UPF2, UPP2, UQCRH, URI1, USO1, USP11, USP14, USP16, USP2, USP25, USP27X, USP33, USP42, USP6NL, USP7, USP8, UTP4, VAPA, VARS1, VAT1, VDAC2, VIL1, VPS11, VPS13A, VPS25, VPS35, VPS37C, VPS39, VPS53, VTI1B, WAPL, WAS, WBP1L, WDFY1, WDFY2, WDFY3, WDR1, WDR12, WDR25, WDR3, WDR33, WDR43, WDR45, WDR48, WDR6, WDR72, WDR75, WDR91, WEE1, WIPI2, WNK1, WSB1, WWC1, XAF1, XPNPEP1, XPNPEP2, XPNPEP3, XPO5, XPO7, XRN2, YARS1, YBX1, YBX3, YKT6, YME1L1, YOD1, YPEL5, YTHDC1, YTHDF3, ZBED1, ZBED11, ZBED5, ZBTB1, ZBTB10, ZBTB11, ZBTB16, ZBTB2, ZBTB20, ZBTB38, ZBTB40, ZC3H11A, ZC3H13, ZC3H14, ZCRB1, ZDHHC3, ZDHHC4, ZFAND5, ZFP36, ZFTRAF1, ZFYVE21, ZMYM4, ZMYND11, ZNF184, ZNF195, ZNF211, ZNF217, ZNF275, ZNF292, ZNF326, ZNF33B, ZNF551, ZNF638, ZNF644, ZNF721, ZNFX1, ZNRF1, ZPR1, ZRANB2, ZSCAN18, ZSWIM4, ZSWIM7, ZYG11B, ZYX

Column: NIHMS1526529-supplement-Supplementary_Table_6.xlsx-ISGs-Gene
Caption: interferon response score, defined as the average expression of several known interferon-stimulated genes (ISGs; **Supplementary Table 6**)
Genes (108): ABCA1, ACTA2, ADAR, AIM2, APOL6, ASPRV1, BATF2, BST2, BTN3A1, CARD16, CCL8, CEACAM1, CHMP5, CMPK2, CPT1B, CXCL10, DDX60, DHRS9, DHX58, DYNLT1, EIF2AK2, FBXO6, GADD45B, GALM, GBP1, GBP2, GBP3, GBP4, GBP6, HELZ2, HERC5, HERC6, HES4, HSH2D, IDO1, IFI35, IFI44, IFI44L, IFIH1, IFIT1, IFIT2, IFIT3, IFIT5, IFITM1, IFITM3, IRF7, IRF9, ISG20, LAP3, LGALS9, LY6E, MOV10, MT1A, MX1, NBN, NCOA7, NMI, NT5C3A, OAS1, OAS2, OAS3, OASL, OTOF, PARP10, PARP12, PARP14, PARP9, PHF11, PSMB9, RBCK1, REC8, RHBDF2, RIGI, RNF213, RSAD2, SERPING1, SOCS1, SP100, SP110, SP140, SPATS2L, SRBD1, STAT1, STAT2, TAP1, TAP2, TCN2, TIMM10, TMEM140, TNFAIP6, TNFSF10, TRAFD1, TRANK1, TRIM21, TRIM22, TRIM38, TRIM5, TRIM56, TRIM6, TYMP, UBE2L6, UNC93B1, WARS1, XAF1, ZBP1, ZC3HAV1, ZNF684, ZNFX1

Column: NIHMS1526529-supplement-Supplementary_Table_6.xlsx-Phagocytosis-Gene
Caption: interferon response score, defined as the average expression of several known interferon-stimulated genes (ISGs; **Supplementary Table 6**)
Genes (40): ADGRB1, AKT1, AXL, C1QA, C1QB, C1QC, CALR, CD14, CD163, CD209, CD36, CLEC7A, CX3CR1, DOCK1, ELMO1, FCGR1A, FCGR2A, FCGR2B, FCGR3A, FCGR3B, GPR132, GULP1, ITGA5, ITGAM, ITGAV, ITGAX, ITGB5, LAMP1, LAMP2, LRP1, MERTK, MSR1, NR1H3, P2RY2, RAB5A, RHOG, SCARF1, SIGLEC1, STAB1, TIMD4

Column: NIHMS1526529-supplement-Supplementary_Table_6.xlsx-Inflammatory-Gene
Caption: interferon response score, defined as the average expression of several known interferon-stimulated genes (ISGs; **Supplementary Table 6**)
Genes (23): CHUK, FADD, IKBKB, IKBKG, IL1A, IL1R1, IRAK1, MAP3K1, MAP3K14, MAP3K7, MYD88, NFKB1, NFKBIA, RELA, RIPK1, TAB1, TLR4, TNF, TNFAIP3, TNFRSF1A, TNFRSF1B, TRADD, TRAF6

Column: NIHMS1526529-supplement-Supplementary_Table_6.xlsx-Exhaustion-Gene
Caption: interferon response score, defined as the average expression of several known interferon-stimulated genes (ISGs; **Supplementary Table 6**)
Genes (40): BUB1, CAPZB, CCRL2, CD160, CD244, CIT, CPSF2, CPT2, CRYGB, CTLA4, CXCL10, ENTPD1, EOMES, ETF1, GPD2, GPR65, IER5, ISG20, ITGAV, JAK3, LAG3, LMAN2, NR4A2, PDCD1, PON2, PTGER2, PTGER4, RNF11, S100A13, SERPINA3, SH2D2A, SHKBP1, SNRPB2, SPP1, STEEP1, TANK, TCEA2, TNFRSF9, TOR3A, TRIM25

Column: NIHMS1526529-supplement-Supplementary_Table_6.xlsx-ABC_upregulated-Gene
Caption: interferon response score, defined as the average expression of several known interferon-stimulated genes (ISGs; **Supplementary Table 6**)
Genes (17): CD19, FAS, FCGR2B, FCRL3, FCRL5, IL10RA, IL21R, IL2RA, IL6R, IRF4, ITGAX, SLAMF7, TBK1, TBX21, TLR7, TNFRSF13B, ZEB2

Column: NIHMS1526529-supplement-Supplementary_Table_6.xlsx-ABC_downregulated-Gene
Caption: interferon response score, defined as the average expression of several known interferon-stimulated genes (ISGs; **Supplementary Table 6**)
Genes (9): BACH2, CCR7, CR2, CXCR5, ETS1, IRF8, TCF7, TNFAIP3, TRAF5
